Paper: PMC2527336
Source: Rummagene, which extracts columns of genes from supplementary tables. Genes are given as human symbols even where the study used another organism, and not in the table's order.

Column: 1471-2164-9-375-S13.xls-Sheet1-Gene_Symbol
Caption: these genes in the rankings obtained from the individual datasets (Figure 10). Additional file **13**  Additional file 13Centroids for the 127 gene classifier that was extracted from the six pooled datasets, including detailed info for the selected reporters  Click here for file
Genes (122): SETBP1, CDC20, MYBL2, CX3CR1, LRIG1, RACGAP1, C7, ACKR1, ERO1A, CKS2, KIF14, SPAG5, RAI2, COQ9, ADGRG1, KPNA2, MAB21L1, IGFBP6, CREBL2, JPT1, TRIP13, CCNA2, CCNB1, KIF23, MAD2L1, EVL, RTN1, GLRX2, CCL14, GAPDH, CENPA, DLX2, STAT5B, PTGER3, ERBB4, PGK1, CD302, EPHX2, CDKN3, BYSL, CIAPIN1, STAT5A, PPARG, THYN1, CDCA3, TACC3, TREM1, SHCBP1, CENPU, SLC25A12, KIFC1, RAB5IF, CMC2, KIF13B, ALDH1A1, TIMP4, MSH6, VILL, TNFSF12, DIRAS3, SEMA3G, HLF, CXCL12, TUBB3, BTD, SLC7A5, IGF1, ZWINT, FXYD1, SYNE1, CCT5, SHMT2, TPX2, NTRK2, TTK, ELOVL5, PTTG1, CDC45, CEP55, BUB1, DDX39A, KIF2C, MCM6, CFAP20, NUSAP1, STARD13, TROAP, LRP2, UBE2S, TMT1A, EMC8, PAK3, CYBRD1, PRC1, CCNB2, DIXDC1, SQLE, CLEC3B, MELK, PNMA2, HMMR, DLGAP5, RALA, NEK2, RRM2, TNS2, EIF4EBP1, H2AZ1, KIF4A, CIRBP, ASPM, PSMD14, BTG2, HNRNPAB, PCLAF, BUB1B, ABCA8, MKI67, DTL, PLSCR4, KIF20A, GOLT1B

Column: 1471-2164-9-375-S13.xls-Sheet1-Ensembl_Gene
Genes (79): PGK1, NEK2, SEMA3G, HNRNPAB, STARD13, CCT5, THYN1, KIF20A, TPX2, SQLE, GOLT1B, CYBRD1, KIF2C, LRP2, KIF23, BUB1B, STAT5A, DIRAS3, ASPM, BTD, MCM6, CCNB1, C7, PRC1, PTGER3, ERO1A, MSH6, EMC8, GAPDH, DLGAP5, NTRK2, RAI2, HJURP, MELK, BTG2, SOAT2, CREBL2, TRIP13, PLSCR4, CDC45, KIF13B, DTL, MAB21L1, IGF1, VILL, SLC25A12, TTK, ALDH1A1, TIMP4, CADM3, ERBB4, BUB1, KIF14, CCNA2, ABCA8, LRIG1, HLF, CEP55, MKI67, RRM2, SHCBP1, MAD2L1, KPNA2, SPRYD3, STAT5B, SPAG5, GARS1, SYNE1, DIXDC1, CX3CR1, EPHX2, RALA, HMMR, TROAP, NUSAP1, TACC3, KIF4A, ADGRG1, RTN1
